Paper: PMC3232447
Source: Rummagene, which extracts columns of genes from supplementary tables. Genes are given as human symbols even where the study used another organism, and not in the table's order.

Column: v1.xml-Table_1-Gene_name
Genes (14): CCL7, FGF7, CXCL5, CXCL2, CCL3, IL6, CCL11, IL3, CCL2, CXCL1, CCL4, IL10, PF4, PPBP

Column: v1.xml-Table_2-Gene
Genes (9): CXCL5, IL6, CXCR2, IL24, CXCL2, GAPDH, AIF1, CCL7, CCL11
